Paper: PMC5647435
Source: Rummagene, which extracts columns of genes from supplementary tables. Genes are given as human symbols even where the study used another organism, and not in the table's order.

Column: 41598_2017_14081_MOESM3_ESM.xlsx-CONpre_vs_HFDpre-TF_NAME
Caption: 46 TFBS substantially (p < 0.01) enriched in HFD-pre skeletal muscle DEG (Supplementary Table **S2**)  Table S2
Genes (24): EBF1, EGR1, EGR2, ESR1, ESR2, HEY1, HEY2, INSM1, KLF16, KLF5, NFKB1, NFKB2, SNAI2, SP1, SP2, SP3, SREBF1, TFAP2A, TFAP2B, TFAP2C, THAP1, ZIC3, ZNF263, ZNF740

Column: 41598_2017_14081_MOESM3_ESM.xlsx-CONpre_vs_CONpost-TF_NAME
Caption: 46 TFBS substantially (p < 0.01) enriched in HFD-pre skeletal muscle DEG (Supplementary Table **S2**)  Table S2
Genes (52): CENPB, CREB1, E2F1, E2F3, E2F4, E2F6, EBF1, EGR1, EGR2, EGR3, EGR4, ESR1, GLIS2, HES5, HES7, HEY1, HEY2, HIC2, HINFP, INSM1, KLF13, KLF14, KLF16, KLF5, MZF1, NFKB1, NFKB2, NHLH1, NR2C2, NRF1, PAX1, PAX5, PAX9, PLAG1, RELA, RREB1, SP1, SP2, SP3, SP4, SP8, TFAP2A, TFAP2B, TFAP2C, THAP1, ZBTB33, ZBTB7A, ZIC1, ZIC3, ZIC4, ZNF263, ZNF740

Column: 41598_2017_14081_MOESM3_ESM.xlsx-HFDpre_vs_HFDpost-TF_NAME
Caption: 46 TFBS substantially (p < 0.01) enriched in HFD-pre skeletal muscle DEG (Supplementary Table **S2**)  Table S2
Genes (45): BHLHE40, E2F1, E2F3, E2F4, E2F6, EBF1, EGR1, EGR2, EGR3, EGR4, GLIS1, GLIS2, HES5, HES7, HEY1, HEY2, HINFP, INSM1, KLF14, KLF16, KLF5, MZF1, NFKB1, NFKB2, NHLH1, NRF1, PAX5, PLAG1, REL, RELA, RREB1, SP1, SP2, SP3, SP8, TFAP2A, TFAP2B, TFAP2C, THAP1, ZBTB33, ZIC1, ZIC3, ZIC4, ZNF263, ZNF740
